Paper: PMC10594787
Source: Rummagene, which extracts columns of genes from supplementary tables. Genes are given as human symbols even where the study used another organism, and not in the table's order.

Column: 13578_2023_Article_1139.nxml--Target
Caption: of IBD, which improves the therapeutic efficiency and prevents the occurrence of CAC (Table **1**)  The clinical experiment of therapies for IBDIL-6IL-22IL-23IL-23, IL-12TNF-αJAK1JAK3MAdCAM-1S1P1α4β7
Genes (6): IL22, IL6, JAK1, JAK3, MADCAM1, MBTPS1
